Paper: PMC3861303
Source: Rummagene, which extracts columns of genes from supplementary tables. Genes are given as human symbols even where the study used another organism, and not in the table's order.

Column: pone.0081052.s001.docx-7-Schizophrenia_GWAS_datasets_1; pone.0081052.s001.docx-7-Schizophrenia_GWAS_datasets_3
Caption: in the protocol paper from Espeseth et al. [27] (see also Table S1 in **File S1**)  This file contains ten supporting tables (S1–S10) and supporting methods.(DOCX)  Click here for additional data file
Genes (16): ACOT13 BDNF C6orf62 DPEP1 GBP2 HELT IL15RA ING3 ITGAE LIN7C MTFR1 PCNP SMARCC1 TDP2 TSPAN12 ZNF703

Column: pone.0081052.s001.docx-8-Bipolar_Disorder_GWAS_datasets_1
Genes (52): ABR ADISSP AFMID ART1 ATF7 ATP23 BBIP1 CCL20 CDC25B CENPB CHRNA10 CNTNAP5 CST2 DAB2IP FIBIN GPR65 HS6ST2 HSPA9 ICA1 IL40 IRAK1BP1 KIF14 KRT35 KRT36 LIN28B LIN7A LRRC4B MCF2L2 MTSS1 NKX6-1 NLRC5 NUP98 PDCD4 PHIP PLCXD3 POLE4 PPP2R2C RNF138 RORB SEPTIN11 SETDB2 SHISA3 SHOC2 SIM2 SPEF1 SYNGR2 TAC1 TK1 TPD52 TTC39B WWC3 ZNF583

Column: pone.0081052.s001.docx-8-Bipolar_Disorder_GWAS_datasets_3
Genes (49): ABR ADISSP AFMID ART1 ATF7 ATP23 CCL20 CDC25B CENPB CST2 DAB2IP FIBIN GPR65 HS6ST2 HSPA9 ICA1 IL40 IRAK1BP1 KIF14 KRT35 KRT36 LILRB3 LIN28B LIN7A LRRC4B MCF2L2 MTSS1 NKX6-1 NLRC5 NUP98 PDCD4 PHIP PLCXD3 POLE4 PPP2R2C RNF138 RORB SETDB2 SHISA3 SHOC2 SIM2 SPEF1 SYNGR2 TAC1 TK1 TPD52 TTC39B WWC3 ZNF583
